Source: Rummagene, which extracts columns of genes from supplementary tables. Genes are given as human symbols even where the study used another organism, and not in the table's order.

Genes (23): OR5AL1 OR5AS1 OR8J1 OR5F1 OR5T3 CDH13 RGS13 MIER1 DIPK1A OR8K3 SLC35D1 C1orf141 SIPA1L3 DPYD OR8U3 NTN1 CACNA1I TNFAIP8 HSD17B4 SOSTDC1 DNAI4 ERC2 OR8K1
Column: 41380_2018_263_MOESM24_ESM.xlsx-creative_into_ill_being-Unnamed_3
Caption: genes, 18% RNA genes, 15% pseudogenes, 3% transcription factors, and 4% others (Supplementary Table **S13**)  Table S13

Genes (561): PRDM5 SSUH2 NELL1 ATXN2 DMRT3 SMARCC1 DLL3 NAA25 FAM221A MYRFL MYH13 MTMR14 EGFL6 HSD17B4 RIPOR2 CUX2 ZNF570 ITGAV OSBPL6 LRRK2 HHLA2 CFAP54 LYSMD2 NR3C2 RPL39L LSAMP CRB1 GCOM1 REG1A SLCO3A1 GFI1 TAB3 OR8K1 LRRD1 BLCAP CCDC91 CTNNAL1 CDH5 ZNF345 CAV2 FTMT NECTIN1 SLC2A9 SIDT1 STXBP6 SKAP2 RAPGEF4 ACOXL IWS1 CYSLTR1 U2AF1L4 SEMA6D SLIT1 RIMBP2 PPP1R9A SAMD8 NRXN1 FAM170A IARS1 SCRIB TFF3 ADGRG6 NALF2 ARHGAP22 CD300LB SEC23A SLC36A4 UTRN GRM5 RALB TP53INP1 TRAPPC6B CYP2C9 GDNF PPFIBP1 TCTN2 GSTZ1 SOBP ALDH4A1 SLC17A8 GJA1 MYH14 ARMC3 LGALS2 ADGRB3 SHISA5 DPYD KCNH8 SUGCT NPSR1 DDRGK1 ZNF585A OR8J1 TERF1 GPA33 PTPN11 GPAM OR51D1 CUZD1 SMIM31 PIP4K2A ERICH2 HECTD4 PRKN SUPT5H CENPP ZNF385D CHORDC1 PTPRD DAPK1 OXER1 CIAPIN1 RSBN1 ALK HSPB6 C3orf70 DCC MAGEA11 CHRM3 MYO7A ZNF571 SHISA6 SLC35D1 PARD3B DAB1 TMOD2 BMP7 YIF1B MYZAP CDKL5 NTSR1 RGS13 NOS1 SLC22A23 CCDC148 MTUS2 ITIH6 TMEM132C HPCAL1 MMP14 IQSEC3 GABRA4 OR8U3 OR5AL1 IFNAR1 KCNIP4 SGCZ NAA50 ALDH2 RPS16 VPS8 RBM43 MYO7B PNCK UBL3 MOCS1 TCF15 PARK7 CREB5 MIA2 FUT9 ZNF573 HIRA UBAC2 ZNF607 PAPPA PSENEN MCTP2 PMM2 C4orf50 FAM24B KCNS3 IL1RAPL1 RTL1 TMED2 NPS CNTLN MCPH1 EOGT ST20-MTHFS TRPM3 WDR70 STK24 ZNF540 PLXNA4 RAMP1 RSPO1 OR5I1 TGM3 SVIL F13A1 OR8K3 ASXL3 FTO CWC15 CSRNP1 SP5 ATXN1 NEDD4 EVI5 IL15RA SRL GIN1 UPK1A RPH3A CELF2 TGFBR3 MAGI3 RAB3IP HBG2 MGAT3 GULP1 FHIT ERC2 CD247 PARP8 OTOA PCSK2 ATP6V0A2 KCNG3 MTA3 MTPAP CPNE9 SUN1 KSR2 PRKG1 CDH13 PRICKLE2 HAAO COL27A1 RBMS1 WDR93 GLRA2 LRMDA PLEK CACNB2 LIPC ZBTB20 OR51E1 PAPPA2 ADARB2 MCEE CAST UMAD1 TTLL11 PRKD1 PLAGL1 PTPRK VWA5A EYS DIPK1A TAPT1 POU6F2 RXRG ARSB CARMIL1 MAN1A1 ATP6V1A HABP2 SETBP1 NEDD1 TMEM9 MIER1 CXADR DDX60L TLR8 ANKS1B PTPRT PAM KDM4D DDX55 CTNNA3 LRRTM3 PTPRS TMEM143 LMNTD1 CYP2C18 AK3 NPFFR1 KIF16B RAPGEF5 ZNF792 SORBS1 SNX16 RPS6KA2 WDSUB1 PIK3R1 ECM2 PPIP5K2 ZNF568 TNFAIP6 MKLN1 UTP25 SRPX ATP2C2 PGLYRP4 SIPA1L3 UGDH EXOC4 PGRMC2 PCDH15 MTMR12 THEMIS FPR2 AVEN PDSS2 EML1 PDZD2 FGF12 BRSK2 NOS1AP VN1R4 WDR87 CYP51A1 ANKEF1 DLG2 CHAT ESRRG NDUFAF6 DUSP29 DRP2 TNFAIP8 ABTB3 PTPRN2 SLC44A5 FAM107B EMP3 CEP85L MECOM ASTN2 ZFP30 TRIOBP TUSC3 ZNF30 THAP8 AP4B1 TMEM168 DNAI4 COL6A3 POU2F1 NPAS3 TTC28 EBF3 KCNH1 BMPR1B MDFIC2 FSCB GARIN6 PHETA1 COL25A1 GFRA1 LRTM1 HHAT SPANXA1 PPM1J RUNX1 GUCY2F PPARGC1A SGIP1 CACNB4 ABCG1 CHST9 ZNF569 NOX4 NXN HLCS LMCD1 RHOC FGD3 CLDN5 MYO16 WDR62 TMED8 ABCB7 OSBPL10 ZNF829 PARL IGSF1 AUTS2 RBFOX1 TOX3 OR5AS1 BBS9 CXXC1 ABCC4 MEF2A CRMP1 CDK13 CPED1 PLCXD2 LRRC72 SHH PROSER3 COL2A1 SUSD4 NTRK2 FMNL2 DCLRE1B MACROD2 COL23A1 SBSPON PDGFB CACNA1I MBD1 CAMTA1 SH2B3 OR5F1 PID1 LINGO2 LGR6 SOSTDC1 FPR1 RIPPLY3 GTF2H3 SLCO5A1 PLAC1 TBCB PLCB4 FRMD3 SAMD3 MOV10 LRRC8C MYLIP CALD1 EML4 COX7A2L MARCHF1 SLC14A2 USP10 MEOX1 BCAT1 UNC5C TBC1D22A KCNK6 SMG1 CDC45 SAMTOR KAT14 LUZP2 CACNA2D3 CAMK1D ASIC2 CNTNAP5 DMRT1 KYNU OCM2 NOL8 OR5T3 ZNF875 MAGI2 MAPKAPK5 C22orf39 SLC23A2 DMD MPRIP IGF1 GNAO1 MS4A3 ABHD17C RALYL SLC13A3 FIP1L1 DGKB ZNF565 ITPR2 EFCAB14 ARL6IP1 PRR20E ACAD10 TMEM116 EFCAB10 UFD1 CPNE2 PDE4B MYO5B NBPF3 ZNF420 COX6B1 MACF1 TBC1D1 PRKCB POMT2 MATN3 DAAM1 MYPOP BCKDHB ARHGAP33 RCBTB1 FARP1 IGSF8 VN1R2 ZNF793 KCTD1 SPAG16 NTN1 KCNB1 LIN37 CSMD1 OR10D3 ELFN2 TMEM245 SLC35F1 CTTNBP2 UNC5B KCNN3 LRP1B TASL UNC13C EMC1 RELN C10orf88 NAALAD2 SLC6A12 XDH PRKCE KLHL6 NMI TENM4 GAD1 PHLDB2 ZNF527 FRMPD4 IDS CLMN SAMD12 SYT2 PIWIL2 ZNF385B PLEKHG2 RGS7 KDM4C ABHD2 WDR35 MTERF1 ZNF585B TENM2 SORBS2 MTHFS KIAA1549L SLC35B3 FRMD4A C1orf141 ROBO2 KCNMA1 RPL6 ENTPD1 PTPN22 HBE1 ADGRD1 UBR4 SRD5A2 PDE4D RAB3IL1 TAFA2 SYTL3 ZNF383 SHANK2 CCDC191 SYNE1 LVRN COL8A1
Column: 41380_2018_263_MOESM14_ESM.xlsx-Table_S3-Unnamed_3
Caption: organized as networks of multilocus genotypes (Fig. 1a, b; Supplementary Figure S2, Supplementary Table **S3**)  Table S3

Genes (564): DAAM1 NTN1 DGKB FRMD4A LRTM1 DLG2 NPS HSD17B4 MAGI3 SAMD8 SLC2A9 C1orf141 NAALAD2 SLC22A23 CPNE9 SORBS1 ZNF565 HAAO PGRMC2 TBC1D1 PLAC1 HIRA MEOX1 PAPPA CYSLTR1 NR3C2 RIPOR2 KSR2 MCTP2 SBSPON DAPK1 PLEKHG2 MYO5B ABCC4 CD247 DCC ZNF829 SLIT1 FAM24B CALD1 OR5AL1 CFAP54 TERF1 GPA33 CLDN5 ABHD17C OR5AS1 SAMTOR KYNU DCLRE1B SLC17A8 CNTLN FGD3 SRD5A2 TCTN2 FAM107B KIAA1549L RIMBP2 IDS LIPC OTOA STK24 ENTPD1 TTLL11 SCRIB GAD1 PCDH15 LRRK2 KDM4C BCAT1 SLC44A5 SUGCT CD300LB CAMK1D OR5T3 NTSR1 ZNF568 PAPPA2 ANKS1B HHLA2 SLC36A4 ST20-MTHFS EVI5 ITGAV SEC23A TMEM9 MPRIP TMEM168 DLL3 GULP1 REG1A WDR62 MYO7B PTPN11 NAA25 BCKDHB XDH TMEM116 ADGRD1 SYT2 RPH3A ARHGAP22 CELF2 ZNF385B ZNF792 C4orf50 PGLYRP4 RIPPLY3 CHORDC1 SIDT1 ZNF540 MTMR14 ZNF569 DDX60L TMEM143 MTPAP OR5F1 DMRT3 CREB5 C10orf88 ATP6V1A CENPP SLC35F1 ARHGAP33 SIPA1L3 ABTB3 ACOXL SEMA6D TAPT1 PPARGC1A UMAD1 CRMP1 SORBS2 NRXN1 NXN ATP2C2 RAPGEF5 AP4B1 UBXN6 GFRA1 ZNF383 ATP6V0A2 VN1R4 TNFAIP6 STXBP6 OSBPL10 SOBP ZNF30 LMNTD1 PRKG1 PSENEN FGF12 CYP2C9 COL2A1 COL23A1 LGALS2 MYPOP RUNX1 DRP2 GPAM SHISA6 HSPB6 TCF15 PRDM5 TP53INP1 MOCS1 MTA3 ZNF385D RGS13 NDUFAF6 SLCO3A1 CACNA2D3 FAM221A F13A1 MTHFS NPAS3 TRIOBP RAB3IL1 UTRN EMC1 RSBN1 MYH13 DNAI4 EYS PARL ASIC2 CACNB4 BMP7 PTPRD FTO PTPRK CSMD1 IGSF1 TENM2 BLCAP SLC6A12 SPANXA1 COX7A2L PRR20E MTUS2 DDRGK1 EGFL6 TAB3 FARP1 LRRC72 SLC35B3 CACNA1I ATXN2 NOX4 CXADR IL15RA TFF3 UPK1A OR8U3 PLCB4 IL1RAPL1 CTNNAL1 SMIM31 TUSC3 ZNF793 PRKD1 TSPAN7 NBPF3 GUCY2F PROSER3 HPCAL1 PTPN22 TOX3 TGFBR3 NPFFR1 IQSEC3 EML1 MAN1A1 KCNB1 PRKCB GJA1 SYNE1 TMED8 MCPH1 PHETA1 RXRG AVEN RCBTB1 UBL3 ZNF570 MAPKAPK5 HECTD4 ECM2 PARD3B FSCB MS4A3 ITIH6 DDX55 ELFN2 SOSTDC1 GFI1 RALB SYTL3 PTPRN2 UBAC2 IGSF8 NEDD1 ESRRG EFCAB14 ZNF585B GTF2H3 OR8K1 YIF1B THEMIS ZNF571 KCNMA1 MCEE CHST9 KCNK6 RBM43 VWA5A MTERF1 GCOM1 CDH5 SVIL UNC5C EBF3 ASTN2 CTNNA3 CSRNP1 PDGFB UFD1 PLXNA4 PRKN RSPO1 KCNH1 FAM170A DLGAP2 RELN TRPM3 ZNF345 SKAP2 TLR8 SPAG16 PPM1J SHH RALYL WDR93 U2AF1L4 EFCAB10 SMARCC1 POU2F1 WDR70 RTL1 FPR1 PRICKLE2 CAMTA1 CWC15 KCTD1 MYO7A SGCZ MKLN1 LGR6 MOV10 OR51E1 VPS8 CXXC1 IGF1 PAM ALDH4A1 SLC35D1 TNFAIP8 IWS1 DPYD ZNF607 LRRTM3 NECTIN1 CYP2C18 MATN3 SLC23A2 TRAPPC6B WDSUB1 FTMT RPS16 PARP8 ARL6IP1 SLC13A3 HABP2 ZNF420 UNC13C TMEM132C SGIP1 CDK13 WDR87 ZNF585A PTPRS SETBP1 CAV2 SRL CCDC39 MIA2 KCNN3 OCM2 TENM4 NELL1 CHAT AK3 ERICH2 DMD NEDD4 ASXL3 MBD1 OR5I1 PIK3R1 RFLNA COX6B1 PNCK PHLDB2 CUX2 OXER1 SAMD3 ADARB2 CYP51A1 ALK ABHD2 LMCD1 VN1R2 UGDH COL27A1 CPNE2 EMP3 PDZD2 KDM4D ABCB7 MACF1 MYRFL MECOM CTTNBP2 SUN1 HBE1 UTP25 POU6F2 LIN37 C22orf39 OR8K3 WDR35 EOGT MAGI2 NOS1 CLMN PPP1R9A CRB1 RPL6 ADGRG6 EML4 COL25A1 ROBO2 SSUH2 ZNF527 ADGRB3 SUSD4 SMG1 MYZAP BBS9 SP5 RHOC OR10D3 RGS7 ARSB ZNF503 GDNF KCNH8 SRPX CDC45 PCSK2 GABRA4 CPED1 ATXN1 MYH14 SHANK2 LVRN GNAO1 PIP4K2A IARS1 MYO16 TMOD2 NOS1AP UNC5B POMT2 KLHL6 NPSR1 IFNAR1 FHIT NALF2 COL8A1 TASL ZNF875 TAFA2 PRKCE OR51D1 RBMS1 SH2B3 RBFOX1 FUT9 TBC1D22A BMPR1B PID1 NAA50 PDSS2 NOL8 PIWIL2 COL6A3 MGAT3 MEF2A LINGO2 TGM3 USP10 PMM2 TTC28 OR8J1 FMNL2 CAST DMRT1 RPL39L ANKEF1 GARIN6 FRMPD4 KCNS3 GSTZ1 ERC2 MYLIP MMP14 GIN1 ZNF573 ZBTB20 SNX16 CIAPIN1 ARMC3 LRRD1 PPIP5K2 CDH13 SLCO5A1 FRMD3 PARK7 NTRK2 PLAGL1 CCDC91 MACROD2 LUZP2 TMEM245 NMI HHAT SUPT5H LRMDA KCNIP4 MIER1 BRSK2 CNTNAP5 C3orf70 EXOC4 THAP8 SHISA5 TMED2 PDE4D DAB1 GRM5 LSAMP CCDC148 CEP85L ACAD10 FIP1L1 HBG2 SAMD12 MTMR12 OSBPL6 MAGEA11 HLCS UBR4 LYSMD2 GLRA2 CDKL5 CHRM3 DIPK1A PLCXD2 CCDC191 LRP1B FPR2 AUTS2 ALDH2 RAB3IP LRRC8C PLEK SLC14A2 DUSP29 ABCG1 KIF16B PDE4B ZFP30 RPS6KA2 KCNG3 CUZD1 CACNB2 RAMP1 RAPGEF4 PPFIBP1 ITPR2 CARMIL1 PTPRT TBCB
Column: 41380_2018_263_MOESM14_ESM.xlsx-Table_S3-Unnamed_15
Caption: organized as networks of multilocus genotypes (Fig. 1a, b; Supplementary Figure S2, Supplementary Table **S3**)  Table S3

Genes (561): ZNF569 MPRIP MACF1 RUNX1 CELF2 C22orf39 SUN1 HABP2 RBM43 DCLRE1B UFD1 TRAPPC6B ZBTB20 COL23A1 CWC15 HSD17B4 DRP2 TMEM168 RPL6 GNAO1 MATN3 SEC23A CYP2C9 SLC35B3 CCDC91 FGD3 CUZD1 CSRNP1 GUCY2F CAV2 KCTD1 LRRC8C DMD EML4 MAGI2 SYT2 SAMD12 MTUS2 ECM2 PARD3B TRPM3 COL2A1 CAMTA1 UBR4 FSCB NAALAD2 PARP8 CXXC1 ENTPD1 RAPGEF4 MAPKAPK5 KCNB1 RAB3IP EGFL6 CNTLN MOCS1 PIWIL2 SLIT1 MAN1A1 SVIL NAA50 SLC2A9 UGDH BLCAP OSBPL10 PPM1J KCNH8 OR8K1 FIP1L1 DLL3 SLC22A23 CYSLTR1 FRMD4A RPH3A NELL1 UBL3 MEF2A TOX3 ADGRD1 SMARCC1 NR3C2 NALF2 PRKG1 MYO7B CRMP1 PGLYRP4 THAP8 GAD1 RPS6KA2 CPED1 ITIH6 IQSEC3 ADARB2 VPS8 LMNTD1 LGALS2 KCNG3 VN1R2 SIDT1 PPIP5K2 MTA3 RALB SNX16 OCM2 YIF1B COX7A2L HIRA RALYL CPNE9 MYO7A CTTNBP2 MYH14 RGS13 EFCAB10 OR5AL1 CACNB4 LIN37 KDM4D SLC23A2 CLMN MTPAP DAPK1 ADGRG6 PPARGC1A GPAM NTN1 CRB1 SPAG16 UBAC2 ITGAV ZNF385D OR5T3 NOS1 PID1 TTLL11 TP53INP1 ARHGAP22 CD247 UNC13C SRL PTPRS CDK13 TBCB LGR6 IL15RA PIP4K2A SAMD8 CCDC191 ADGRB3 KCNH1 GPA33 SMIM31 TMOD2 DDX60L LSAMP FPR2 TMEM9 SETBP1 MYO5B FPR1 ARMC3 BMP7 TENM2 TBC1D22A PDE4D SIPA1L3 ARSB OR8K3 STXBP6 RELN SUSD4 MYZAP LRTM1 ZNF793 GABRA4 PRKCE KSR2 ZNF345 MTMR12 MKLN1 THEMIS MARCHF1 ANKEF1 ZNF585A USP10 ATP6V1A ACAD10 PTPN11 NDUFAF6 SLC44A5 LIPC TBC1D1 CARMIL1 C1orf141 SBSPON PLAGL1 SLC17A8 EMP3 PLCB4 MGAT3 SLC14A2 ZNF30 OTOA GSTZ1 ERICH2 RBFOX1 SLC36A4 GIN1 F13A1 SH2B3 AVEN WDR35 PRR20E RCBTB1 ST20-MTHFS LINGO2 PLXNA4 CDH5 BCKDHB SLC6A12 ZFP30 HBG2 NTSR1 ZNF540 ZNF385B DDRGK1 GDNF FAM24B CREB5 PPFIBP1 C10orf88 RHOC ZNF571 PNCK IFNAR1 UNC5B TTC28 ZNF565 CXADR MYO16 OSBPL6 RXRG ABHD2 SEMA6D GCOM1 RGS7 LUZP2 TENM4 LRMDA ZNF568 MACROD2 HECTD4 PAPPA SP5 FTO ITPR2 CHAT COL8A1 RBMS1 NMI PTPRK OR10D3 CLDN5 TFF3 CACNB2 CCDC39 MIER1 POU2F1 TERF1 OR51E1 GRM5 EXOC4 TMEM143 DAAM1 SHISA6 EVI5 RIPOR2 OR8J1 DUSP13B NTRK2 GLRA2 UNC5C CHST9 OXER1 ATP2C2 DMRT1 TMED8 DIPK1A PCSK2 OR51D1 CUX2 MYH13 MYRFL FAM107B CTNNA3 REG1A SYTL3 CENPP EMC1 TNFAIP6 MAGEA11 POMT2 PCDH15 FHIT U2AF1L4 SLC35D1 DNAI4 RSBN1 PDGFB ANKS1B TASL MCTP2 FTMT PARK7 RPL39L SHANK2 TAFA2 CNTNAP5 SMG1 HPCAL1 SLC13A3 MECOM PLAC1 XDH TMEM245 PDSS2 AUTS2 BBS9 BMPR1B SUPT5H MBD1 TUSC3 HSPB6 TCF15 C3orf70 SCRIB IL1RAPL1 FUT9 ALDH4A1 ABTB3 CALD1 RAPGEF5 KCNN3 ZNF585B FMNL2 WDR70 KDM4C ATXN1 ABCB7 MOV10 CSMD1 KCNS3 NAA25 PRDM5 SKAP2 TMED2 EBF3 PTPRN2 DDX55 MMP14 RSPO1 STK24 TMEM116 NPFFR1 GJA1 COX6B1 SAMTOR GARIN6 SRPX ALDH2 C4orf50 OR5F1 SLCO3A1 OR5AS1 PMM2 EML1 UTRN PROSER3 KCNK6 ZNF829 ABHD17C ASIC2 PRICKLE2 ZNF527 ERC2 CDC45 SPANXA1 KIF16B ROBO2 RAMP1 ELFN2 SUGCT NPS WDR93 TRIOBP NEDD1 HHAT SHH OR8U3 KLHL6 EFCAB14 COL27A1 SSUH2 CPNE2 PPP1R9A VWA5A ZNF607 NBPF3 NECTIN1 COL6A3 PDE4B FAM221A TCTN2 RIMBP2 CHORDC1 MYLIP PRKCB RAB3IL1 CAST WDR87 PAM TGM3 CEP85L ABCG1 PIK3R1 NPSR1 ASTN2 GFRA1 ARL6IP1 POU6F2 AP4B1 NXN FRMPD4 SLC35F1 CD300LB MS4A3 DCC SGIP1 ATXN2 WDSUB1 SOSTDC1 SLCO5A1 UPK1A TAB3 NRXN1 GTF2H3 PGRMC2 NPAS3 DUSP29 MEOX1 KCNIP4 RTL1 DPYD MTERF1 SAMD3 NOL8 MCEE PRKD1 PSENEN ZNF875 TGFBR3 CACNA2D3 LRP1B MTMR14 RIPPLY3 LRRK2 MCPH1 AK3 NOS1AP LYSMD2 DMRT3 FGF12 UTP25 ASXL3 HBE1 LRRC72 TLR8 HHLA2 TMEM132C CIAPIN1 LRRTM3 PLEK KCNMA1 SYNE1 CHRM3 DAB1 ARHGAP33 BCAT1 ZNF573 GULP1 PTPN22 RPS16 PLEKHG2 OR5I1 ZNF570 DLG2 CCDC148 IWS1 EOGT CAMK1D ZNF383 COL25A1 EYS SGCZ IDS WDR62 GFI1 IGSF1 MAGI3 PAPPA2 CYP51A1 MYPOP FARP1 PDZD2 VN1R4 HAAO SORBS1 IGF1 ALK MTHFS ATP6V0A2 LRRD1 CDH13 DGKB ESRRG PRKN SORBS2 CTNNAL1 TAPT1 TNFAIP8 BRSK2 PLCXD2 NEDD4 PTPRT PHETA1 CDKL5 ACOXL SHISA5 PTPRD KIAA1549L KYNU NOX4 SRD5A2 LMCD1 PARL HLCS ZNF420 KAT14 FAM170A CYP2C18 CACNA1I ABCC4 FRMD3 ZNF792 UMAD1 PHLDB2 IGSF8 RFLNA CFAP54 IARS1 SOBP
Column: 41380_2018_263_MOESM14_ESM.xlsx-Table_S3-Unnamed_17
Caption: organized as networks of multilocus genotypes (Fig. 1a, b; Supplementary Figure S2, Supplementary Table **S3**)  Table S3

Genes (58): ERICH2 SP5 COX7A2L NR3C2 FAM170A PLXNA4 FRMD3 KCNG3 RALYL NAALAD2 PHLDB2 BLCAP ABTB3 SMIM31 EML4 BMPR1B CTNNA3 CCDC91 PLEK DMRT3 SHISA6 STK24 CHORDC1 CNTNAP5 HSD17B4 EML1 LRTM1 LRRTM3 LUZP2 FARP1 TERF1 CFAP54 THEMIS MTA3 PLCXD2 CDH13 SMG1 POMT2 DDX60L SIPA1L3 REG1A MYRFL RTL1 DAAM1 CSMD1 TNFAIP6 COL6A3 GAD1 MEOX1 SETBP1 LMNTD1 OXER1 RCBTB1 BMP7 IGSF1 LMCD1 SOSTDC1 UNC5C
Column: 41380_2018_263_MOESM23_ESM.xlsx-Table_12-Unnamed_1
Caption: connect different sets of genes to the same character dimension (see also Supplementary Tables S9–**S12**)  Table S12

Genes (50): BMP7 SHISA6 UNC5C FRMPD4 SLCO3A1 DAAM1 LUZP2 ARSB LRRTM3 KCNG3 MTA3 PRKG1 GCOM1 SOSTDC1 CCDC91 PLXNA4 STK24 OXER1 RALYL LRTM1 NPS DDX60L CREB5 MS4A3 KCNH8 MACROD2 GDNF THEMIS GJA1 SYNE1 SIPA1L3 NOS1 IGSF1 REG1A COX7A2L EML4 SMIM31 C4orf50 RBFOX1 FAM170A TENM2 MAGI2 CDH13 MYZAP DMRT3 POMT2 SLCO5A1 FARP1 CTNNA3 HSD17B4
Column: 41380_2018_263_MOESM23_ESM.xlsx-Table_12-Unnamed_11; 41380_2018_263_MOESM23_ESM.xlsx-Table_12-Unnamed_12
Caption: connect different sets of genes to the same character dimension (see also Supplementary Tables S9–**S12**)  Table S12

Genes (53): ECM2 DMRT1 SAMD3 RIPPLY3 CDKL5 RALB DDRGK1 PARK7 PTPRT MCTP2 COL25A1 MDFIC2 COL8A1 ACOXL IGF1 TAPT1 TLR8 KYNU RUNX1 IDS SAMD12 PGLYRP4 NOL8 DGKB PRR20E EFCAB14 IARS1 PAPPA KDM4D CAMTA1 OR5I1 MAGEA11 KAT14 CPNE9 CWC15 FTMT DCC UTP25 PRKD1 SOBP SLC14A2 MTMR14 NRXN1 MYO7B EFCAB10 PCDH15 IWS1 SAMTOR STXBP6 MEF2A CENPP GLRA2 TGM3
Column: 41380_2018_263_MOESM23_ESM.xlsx-Table_12-Unnamed_22
Caption: connect different sets of genes to the same character dimension (see also Supplementary Tables S9–**S12**)  Table S12

Genes (112): FRMPD4 GDNF PARP8 PDZD2 CALD1 BCAT1 SLC35B3 DCLRE1B SUPT5H SMG1 PARD3B PDSS2 AP4B1 TFF3 NTRK2 GAD1 UTP25 RUNX1 MYO16 FIP1L1 CAV2 SLC14A2 NR3C2 ENTPD1 RALB STK24 COX7A2L LRRTM3 SIPA1L3 MAGI2 MCEE LIN37 UGDH SEC23A THEMIS NOS1 NPS ALK SLC23A2 CTTNBP2 XDH TP53INP1 KCTD1 RAPGEF4 HSD17B4 BMP7 IGF1 SLC35D1 ELFN2 CD300LB NAALAD2 GRM5 SLIT1 GABRA4 GFRA1 RSPO1 HLCS GNAO1 NOX4 PRKG1 ERC2 KYNU SRD5A2 HAAO BRSK2 NOS1AP CREB5 CYP2C18 FAAH2 MAOA IGSF8 PLCB4 PDGFB RIMBP2 CYP2C9 SLC36A4 PIK3R1 RXRG SHH NRXN1 ESRRG RAPGEF5 CHRM3 ACOXL PSENEN MAGI3 MCPH1 SLC17A8 TBC1D1 SLC44A5 MOCS1 CDC45 UNC5C SLC13A3 CENPP GULP1 RELN CACNA1I SBSPON SLCO3A1 SLC6A12 DLG2 FMNL2 CAST CWC15 LMCD1 DLL3 UFD1 DPYD DAAM1 CTNNA3 SLCO5A1
Column: 41380_2018_263_MOESM31_ESM.xlsx-Table_S20-Table_S20_Genes_uncovered_in_this_study_that_were_previously_reported_in_association_with_TCI_personality_traits_temperament_and_or_character
Caption: or more of the TCI character traits in one or more investigations (Supplementary Tables **S20**)  Table S20

Genes (114): CTNNA3 MCPH1 SLC23A2 HAAO SLC6A12 NOX4 XDH HSD17B4 AP4B1 FMNL2 SLC35B3 SLC17A8 FAAH2 SLC13A3 SHH FRMPD4 DCLRE1B RSPO1 RIMBP2 SIPA1L3 CWC15 PLCB4 CENPP BRSK2 IGF1 DPYD RUNX1 CYP2C9 DLG2 MAGI2 CHRM3 CYP2C18 UFD1 RAPGEF4 RALB ELFN2 MOCS1 BCAT1 SLC44A5 CDC45 LMCD1 NR3C2 ACOXL FIP1L1 ALK RELN NPS MCEE COX7A2L GAD1 CAST STK24 DLL3 THEMIS CALD1 SLC35D1 MAGI3 PSENEN HLCS UGDH MYO16 CREB5 LIN37 IGSF8 KYNU TFF3 PIK3R1 ESRRG GRM5 GDNF PARD3B NOS1 PRKG1 SRD5A2 KCTD1 NAALAD2 LRRTM3 UNC5C SLCO5A1 SEC23A SLC36A4 SLCO3A1 GFRA1 PDGFB BMP7 CTTNBP2 PDSS2 PARP8 SMG1 RXRG NOS1AP TP53INP1 RAPGEF5 SLC14A2 SUPT5H NTRK2 GULP1 SLIT1 GNAO1 MAOA CAV2 KCNIP4 PDZD2 DAAM1 NRXN1 ERC2 GABRA4 CACNA1I ENTPD1 UTP25 TBC1D1 CD300LB IQSEC3 SBSPON
Column: 41380_2018_263_MOESM31_ESM.xlsx-Table_S20-Unnamed_1
Caption: or more of the TCI character traits in one or more investigations (Supplementary Tables **S20**)  Table S20

Genes (31): PENK CYP2C19 ABLIM1 GABRA5 ACE GRM7 CHRM2 NCAM1 NTRK2 SLC6A2 CREB1 GHRL HTT SLC6A4 CACNA1C RXRG DIRAS2 ANK3 ANKK1 SPR GABRA1 TIPARP CD4 GABRA6 ITK NOS1 PLCE1 BDNF CYP2A6 GABRA3 SLC18A1
Column: 41380_2018_263_MOESM31_ESM.xlsx-Table_S20-Unnamed_5
Caption: or more of the TCI character traits in one or more investigations (Supplementary Tables **S20**)  Table S20

Genes (35): CYP2C19 CYP2A6 CD4 HTT CREB1 GABRA6 NTRK2 PENK ACE NOS1 RXRG CSNK1E CYP2D6 CHRM2 GABRA3 GRM7 ANKK1 ANK3 DIRAS2 CACNA1C GABRA5 ABLIM1 SLC6A4 SLC6A3 LILRA1 GABRA1 NCAM1 TIPARP SPR GHRL SLC18A1 PLCE1 SLC6A2 BDNF ITK
Column: 41380_2018_263_MOESM31_ESM.xlsx-Table_S20-Unnamed_6
Caption: or more of the TCI character traits in one or more investigations (Supplementary Tables **S20**)  Table S20

Paper: PMC7515844 (part 2 of 2)
